Gene lists read by software from the paper's tables and supplementary files (Rummagene). Names were converted to human gene symbols, whatever the organism studied; row order is not kept.

Genes (8): C12orf57 C2 C3 C4A C5 C6 C7 C9
Column: MEC-26-3437-s006.xlsx-A_montbretiana-Unnamed_10
Caption: the annual species (AauFLC and AmFLC) were stably repressed (Figs 2 and S4; Data **S1**)  Data S1 Ct values and evaluation of qPCR data  Click here for additional data file

Genes (7): ACKR2 CENPX DIO2 DIO3 MAB21L3 UBA7 USE1
Column: MEC-26-3437-s006.xlsx-A_montbretiana-Unnamed_12
Caption: the annual species (AauFLC and AmFLC) were stably repressed (Figs 2 and S4; Data **S1**)  Data S1 Ct values and evaluation of qPCR data  Click here for additional data file

Genes (10): ATP5PF F10 F11 F12 F2 F3 F5 F7 F8 F9
Column: MEC-26-3437-s006.xlsx-A_auriculata-Unnamed_4
Caption: the annual species (AauFLC and AmFLC) were stably repressed (Figs 2 and S4; Data **S1**)  Data S1 Ct values and evaluation of qPCR data  Click here for additional data file

Genes (7): BAG6 C6orf47 CLIC1 GPANK1 MSH5 PRB3 WHR1
Column: MEC-26-3437-s006.xlsx-A_auriculata-Unnamed_10
Caption: the annual species (AauFLC and AmFLC) were stably repressed (Figs 2 and S4; Data **S1**)  Data S1 Ct values and evaluation of qPCR data  Click here for additional data file

Genes (5): C2 C3 C4A C5 C6
Column: MEC-26-3437-s006.xlsx-A_nordmanniana-Unnamed_18
Caption: the annual species (AauFLC and AmFLC) were stably repressed (Figs 2 and S4; Data **S1**)  Data S1 Ct values and evaluation of qPCR data  Click here for additional data file

Paper: PMC5485006
